Source: Rummagene, which extracts columns of genes from supplementary tables. Genes are given as human symbols even where the study used another organism, and not in the table's order.

Genes (133): YBX2 NIPAL4 EFEMP1 DLL1 LY6E DLX5 CLDN1 FZD2 IGFBP4 TM4SF1 KIF20A COL1A1 RHCG HMMR RAP1GAP LFNG S100P NCAPH UBE2C PARP1 UBE2S VPS53 ASIC1 CLDN11 DNAJA4 ATP6V1G1 S100A8 RAB11FIP1 ANKRD22 CEBPD PALMD GALNT10 TMPRSS4 COL18A1 AGRN CHEK1 IVL BSPRY DLK2 HSPB8 ANXA1 CNN2 ADAMTS1 SLC8A1 BLCAP ASS1 ABI1 IMPA2 PLTP CYB5A NDRG4 SMURF1 TAX1BP3 C2CD2L RUMY1 PTPRJ PRDM1 TPM2 CLMB DNER NUAK1 MMP2 CDH13 FOXM1 CLXN TNFRSF21 AXL LAYN CENPE THBS2 HES2 GSN TMBIM1 NUF2 SPRR1B TGM5 TSC22D3 DDOST CDK1 BMP2 NCF2 MCAM LCN2 METRNL GK SLC25A6 NDRG2 GRHL1 CEP55 CCDC25 SLPI SH3KBP1 ERBB3 CCNA2 MRPL50 AURKA ALDH1B1 KIF2C ZFYVE26 PDLIM4 FBXO2 CWH43 C1orf74 PLK2 DDIT4 B4GALNT3 FABP5 SDCBP2 SCEL CHMP3 NOTCH3 ALDH7A1 EPB41L4B AREG TTC9 SLC5A1 LAMB1 SKP2 SCARB1 SOX9 PCSK9 RPL3 SERPINB2 ACY1 RCN1 FZD7 CDC25B HPGD AIG1 LYPD3 DEPDC1 SLCO4A1 TSC22D2
Column: NIHMS1688779-supplement-Supplementary_Table_S3.xlsx-Top_PrEC_CREB_Targets-symbol
Caption: a key transcriptional regulator of approximately 25% of the differentially expressed genes (Fig. 1B; **Supplementary Table S3**)

Genes (717): DDR1 DGCR2 CYBA UBQLN1 SLC15A4 REEP6 HPS1 DLK2 MMP10 CYTH3 STX12 TMBIM1 C9orf78 PCID2 ENGASE ZFP36L1 TFE3 FANCA WIZ HMGA2 ATP1B3 FOXN1 GALNT10 LETM2 ZNF516 CXCL16 BIRC3 RFK FZD5 HPCAL1 HDAC2 YBX2 PIP4P1 IMPDH2 SETD2 CLUH ZNF416 MEIS2 DYNC1LI1 CST6 SGSM2 SCLT1 SPOCK1 CIZ1 CHMP3 RNF167 FOXL2 METTL6 CHSY1 EMP3 WNT7A ELFN2 TJAP1 GNPTG TXNDC12 IGFBP2 LACC1 OXSR1 HTRA1 PCSK9 GLO1 TTK KARS1 MAP3K10 GOLGA4 NECTIN4 CTSF TCEAL3 GNL3 CCDC69 CRYAB FAXC CDKN1B DENR KLF11 F8 CUL4B LENG9 FAM50A HECA DDX24 PARP1 RIOK1 HS6ST1 NCAPD2 ZNF561 MYBL1 C1QTNF1 FLNC SLC47A2 CTSH HAPSTR1 CTIF TNFRSF14 NME7 ZNF251 STX3 SOCS2 G6PD TRAPPC10 RASSF5 MAPT PPM1F LTBP2 MFAP2 PTTG1IP RBP1 SDF4 RMDN3 SP140L SNX9 TNFRSF21 ATG4B TNPO3 DDX19A KIFAP3 SIK1 NETO2 IGSF3 TSPAN10 ECI1 RBCK1 DDOST E2F2 PSIP1 IFITM2 MED4 PYGL LCN2 EAF1 CDK20 MORC2 TWIST1 PTCH1 ZC3H12A FKBP10 ARHGEF40 WNT10A ARHGAP27 MT2A MAPKAPK3 DENND6A PLAT AHNAK2 NRIP3 PABPC1L TJP3 IL23A EIF3CL CPZ PALM NEFH SNRPD1 TFAP2A CEBPD ASB1 ADSS2 NEFL CLDN1 GRIN2A ASPNAT DNAAF9 TXNIP VPS53 GOLT1A KBTBD11 LDB1 CC2D1B RSPO4 MCOLN1 ANO1 C1orf198 CEP76 FMNL1 LARP6 ALDH3A2 CTSL CDCA7L UBC DTL ABHD11 TM9SF4 PGPEP1 APMAP SLC25A37 CSRP1 IRAK3 YWHAQ CNTNAP2 PEG3 KREMEN1 LAMB1 EREG RRM2 IGFBP4 CYB5D1 GRK5 RELL2 IMP4 SERPINB1 MRM3 TCF7 TDRP DVL1 AKAP12 NMNAT2 PCNA PGBD5 GPR137B ARHGEF4 BIRC2 PRKACA CEP78 NDN SPAG4 ELP3 CLCF1 ROBO3 SPCS2 PEX1 AXL TMEM184B CD83 TUBB3 FAM120AOS MAFB ASPHD1 EHMT2 SCARB1 LMBRD1 FAR2 RHOF TERT ARG2 DTX3 FBXO33 BAIAP3 KLK11 CORO7 KLHDC2 SACM1L IMPA2 GALC SUCLG2 CSRNP1 HOXC13 ICMT RDH10 POM121C LRP3 HSPA12A EXTL3 FHDC1 NANOS1 NEU1 CCNE2 MMP1 EPGN ESPN PIGT ATP1B1 SCAMP2 CDH3 SLC4A11 BLCAP CHCHD4 SEMA3F STOM KLF4 XKR9 MACO1 TP53I11 NADK2 CCDC9B TPM1 CCNE1 ZFTA ERICH1 KLK8 TNFRSF25 MATCAP2 GPT2 PFKFB3 GNL2 PLTP PLCH2 EIF1B ABITRAM ARL16 ZNF503 SYVN1 RIPK2 CHST11 TRIML2 ETV6 TACC2 AGR2 MAPK8IP3 SREBF2 NDUFAF3 EVPLL PELI3 TPR ADAMTS1 RTCA DNER SEC24B RBM5 JPH2 CHPT1 ACP7 INTS1 PEAR1 ABLIM2 PDE4A MUS81 OGFRL1 HEXIM1 ALDH1B1 ZFAND5 BRAP SMURF1 BCORL1 HNRNPUL2 RCOR3 ADAM8 TLCD4 UROS GMDS PDLIM2 KIAA1549 GADD45B YTHDF1 FAM174A SNAPC5 DPF2 PNMA8A HOMER2 TXNDC17 NRG1 PMEPA1 NDRG4 BSDC1 ANKRD18A GPHN KIF15 CAMK2N1 CRIP2 UBE2D1 IFFO2 GNG4 ERBB3 METRNL POLR3C PJA1 BHLHE40 SLC22A3 ZNF839 DUSP3 SEZ6L2 MEX3D PITPNM3 RUNX2 ICOSLG KIF11 PKD1 TNFAIP2 SLC12A7 CNNM2 MAP3K1 RASGRF1 CCND2 PDGFC ENDOV TRAK1 DNAJA4 ANTXR2 RMND5A XRCC1 PLCG1 RAB11FIP3 HAUS3 FBXO2 IGFBP3 BRCA1 ZW10 FANCE TTC9 CPM CBR4 HSPB8 DHCR24 WDR62 MTSS2 ZDHHC7 SMC4 PPFIA1 KCTD3 FAM20C TRNT1 RBM15B TTC12 CD24 ICA1 TNPO2 TIMM21 RAD9A PACSIN2 SMO SLC12A4 AREG FADS2 BNC1 RTN2 LRIG1 MSH2 PDE8A BCAR1 LRWD1 ATP12A GEM PIAS4 PLXND1 DNAJC1 TCF19 HIRIP3 RNH1 GPC1 SPRR1B ITPK1 PINK1 TMEM200A IRF5 CBX8 ABTB2 SDCBP2 GAL RRP9 CD70 CLDN11 SLC71A2 PTPRU SNX2 KRT5 NT5E NDRG2 EPB41L4B PPP2R2C SMARCA5 CMTM7 VMA22 KCTD1 WBP2 MAP3K3 E2F8 MCOLN3 USP43 FLI1 KCTD12 GDF15 LIAS RHOBTB2 EEF1A2 MAOA GATA2 PTGS1 HOXB7 EFNB1 KPNA3 ZNF667 SLC8A1 SFRP1 NAA38 BMF ZNF367 S100A14 EMC3 CNOT10 RAP1GAP ATP6V1C2 MMP15 PABPC4 HYAL2 PLD6 KCNMB4 PPP1R2 TBC1D10A TMEFF1 JAGN1 CYYR1 OSBPL10 FAM76B SH2D5 CTHRC1 SAMD4A VWA1 KLF13 MATR3 TRAPPC4 SOX9 PLK4 SERF2 TYRO3 CTDSPL SEMA3B CIP2A KIF21B COL7A1 GJB2 FOXC1 VPS37A ACAA2 ACSS1 TIGD5 CBX7 KIF3C SH3BP5 ARID1B SPATC1L TNS1 PPP1R14C RFC3 NEDD4L MLF1 PPP1R3D ERCC6L LRIF1 TOX2 CADM4 RUNDC3A NDUFA10 CXCL14 RELA RNF166 SSBP2 ACTG1 TUBA1A DLL1 MTHFD2L NSG1 CYP2S1 MYB PODXL FZD10 BAG6 ZFP62 ANKRD22 PAPLN HACL1 NDUFV3 RNF115 RBPMS COPS3 TMSB4X BNIPL CLXN ARL8A VAPB RAVER2 TLE2 STXBP3 PIR SORL1 HHAT CACNB3 RASIP1 DLX3 PTK6 LOXL2 KLK7 B3GALT6 CERS1 COL5A3 LBH UBE2G2 SLC19A2 MDGA1 CFAP20DC PRXL2B SLC25A38 C1S RNF20 TGM1 DPP4 CDC5L SCD VASH1 PLCD1 ANKRD28 LRCH1 GK DCP1B DDX17 GM2A FGFR3 IRX5 CERS6 ASIC1 KHDRBS1 KIAA1143 BCR DCK CRKL COG4 FBH1 PDGFB CEP72 ACO2 CDC42EP2 TMEM92 NLE1 TMEM42 PRR3 GNAI3 RGCC TMEM41B CRTAP SEPHS2 EPHB6 DNM1 IL32 EIF4A2 LTB NKTR NAXD RNF223 UNC45A PHLDA2 MMP17 YEATS4 NISCH SLC3A2 ZNF350 TOM1L2 GATA3 NANP MAPK9 DLX5 EIF3C GGA2 NPM1 ITPR3 SS18L1 MCAM SLC66A2 LRPAP1 CEP57 TRAPPC14 RPL15 ITPRIPL2 MED20 SECISBP2 PGM2L1 GATA6 MKRN1 NCK2 THAP12 SH3KBP1 DSTN POLDIP3 CCL5 HIP1R MICAL3 TRIP13 LRRC20 PLEC B4GALT6 P2RX4 LSM14B GNE NEK4 HENMT1 TSHZ3 TUSC2 APP PLOD1 IFNLR1 HSD17B2 TIMELESS NFATC4 IQSEC1 NEIL2 CENPP LY6K CYP24A1 ZNF554 CMPK1 LAYN SASS6 XPC CMIP SKP2 CHPF KATNB1 SKA3 COG2 BAP1 EEF1AKMT2 TFAP2C MAP3K5 PALMD DACT1 LSM3 CHCHD7 NCBP1 GDF11 MAN1A1 EIF2S3 HES2 FST FAAH2 TGFBR2 GRB7 EFEMP1 PPM1D EPS8L1 AP3M2
Column: NIHMS1688779-supplement-Supplementary_Table_S6.xlsx-EMP_CREB_Targets-symbol
Caption: course (Fig. 5B). CREB1 is predicted to regulate ~25% of the differentially expressed genes (**Supplementary Table S6**)

Genes (1215): TSPAN10 UROS MAOA CFH BCORL1 NKIRAS1 SLFN11 SLC26A6 EDN2 NDRG2 UXS1 PCDHGA12 KLRG2 ZNF26 DYNC1LI1 SLC44A5 DHX32 HAS3 GNG4 TMEM125 NHERF1 EFNB3 CACNB1 MPZL1 INPP5F GSTA4 EVC2 TCTA KRT14 OXTR GCH1 PEG3 NRP2 NME7 CABLES2 GLT8D1 TADA3 BRPF1 MAN2B2 UBE2Q2 PKN1 F2RL1 IL20RB AGTPBP1 CAPN7 NFASC ARHGEF25 PGLYRP3 FAT2 SFXN1 ERGIC3 HOXB7 ELP3 UQCC1 LYPLAL1 KRT6A ACVR2B CDCA7L SMIM3 AP3S2 CEP72 C1orf21 RAD18 GM2A KLF5 CSRNP1 RADX ABCC1 BDKRB2 YBX2 CADM4 NET1 NRIP3 IFNK RXRA CMPK1 LGALS9C DPH3 ATP1A1 QRICH1 GJA3 TMEM135 ENC1 TACC2 ZNF667 RNF167 STARD7 SREBF1 PRKCA ANKRD28 HMGB3 PPP4R4 GORASP1 SLC46A1 P2RX4 CCDC82 CDIN1 CTDSPL PDLIM2 MKX PPARG TPRKB CYTH1 DDRGK1 DUSP22 ZNF226 GRAMD2A ADGRL1 TSPAN15 HMGA1 USP43 METTL18 PODXL SOCS2 INTU SCAMP2 FBN2 PCBP4 WDR48 DCP1B LACC1 RPL14 CENPU MMD COL12A1 RNF212 TWF2 LMCD1 INAFM2 TRAPPC14 SNX30 VWDE RHOBTB2 ZNF84 SEMA3F MAP7D2 HPS3 NSUN6 RASGRF1 HMGA2 NKPD1 CTIF DERL3 IFRD2 DNER LYPLA1 CHCHD7 RWDD2B CFAP44 MDM2 ATP1B3 SLPI FBXO5 EVPLL HAUS3 BRK1 PPP1R3D UGT1A6 ELMO3 GK HSD17B2 PCTP SH3KBP1 FBH1 ZNF710 GALNS PGPEP1 MYB EDNRA PARVB OGG1 P2RX5 TRANK1 ZNF839 CPZ TGFBR1 HOXB9 SLC7A8 IFI16 MAPK8IP3 IER5 SLC29A2 BARX2 TMEM184B ZNF440 AKR1B10 KIAA1549 TMA7 CDHR1 PADI2 DUSP14 CWC15 MAMDC2 ARHGEF4 LBH TRAIP FPGS LY75 FAM81A SMUG1 ZNF22 UCN2 FAM174A CERS6 KLF13 RNFT1 GDF11 TOX2 HPGD CTAGE4 KCNMB4 CADM1 CYP4V2 GNA12 NUPR1 RNASEH2B GPR15LG PGS1 OCIAD2 DSG3 PKD1 PALMD SKA2 COG7 RAPGEFL1 ALG8 XPA TOM1L2 HPCAL1 SMO AKR1C3 TCF4 HHAT KYAT3 GNL3 ZNF883 TLR2 ARL6IP5 USP11 BSPRY CAB39L ZNF10 PAPLN CLN8 ALDH3A1 THUMPD3 RPL29 SYT12 CTSB ARIH2 PPIP5K1 MEIS1 ELOVL4 CCNE1 NEFL MTMR14 TMEM50B PPP1R3C SSPN TCF7 CNTN3 VIPAS39 EPN2 TNRC6C SLC15A4 SATB1 ZNF717 MAFB HOXA1 CORO1B DIRAS1 RPSA2 HACL1 CEP20 SLC71A2 EVA1C OLFML2A SLC16A5 CHPF HMGN4 RAB17 FDX1 SH3BP1 HTRA1 CLHC1 DENND6A OTULINL VPS35L RMDN3 PLAT ALDH4A1 PGM2L1 MED22 AKAP12 PTPRR TATDN2 USP4 KIF21B GHDC TRABD2A OXSM KBTBD11 ZNF395 FLI1 TMEM237 SERF1A RBM6 EEF1AKMT2 CASP4 SNN GOLT1A CDC42EP3 SYNJ2 DCP1A ZSWIM4 GRIN2A UNC13D BCAM SEMA3A SLC16A4 TRIML2 RFT1 DUSP7 SFRP1 WIZ NFIX CCDC146 EPB41L4A CNOT10 NECTIN1 FGFR3 IL1RN HEMK1 GRB10 SYNGR3 KCNAB2 ANO1 RPL32 RPS26 FXN MED4 RFTN1 WNT5A C1QTNF1 CDC42EP2 FAR2 PHLPP1 DKK3 ACSS1 ETV4 CXCL17 CLU NCK2 CCDC80 KCNS3 FBXL2 RNASEH2C SOX9 SLF1 WLS NEK3 GPC1 CYP1B1 LAYN SLC39A6 PLCD1 MAP3K7CL CCNG1 TCAIM GIPC2 CLDN11 OXNAD1 CCDC90B VSNL1 SPCS2 CMTM7 RAB5A RASA3 HDLBP HLA-DQB1 ZNF577 AKR1C1 FAM107B RPUSD3 FBLN2 TRAF1 MT2A ATG7 ADTRP ZNF589 ZNF165 CLXN ERMP1 TMBIM1 YAE1 CNDP2 KCTD18 TAF7 ARHGEF40 GMIP INAVA GAL NFE2L2 UQCRC2 MDC1 TEX10 PLD3 UCHL1 TM9SF4 TBPL1 DDX55 CIDEB AKR1C4 NOMO3 HSPB1 TRAF7 ACO2 FAM20C NUAK2 NUCB2 MANEAL HOXC13 FBXL18 CTNNB1 ECM1 DNAJC12 NPTN S100A8 ELFN2 NEFH C2CD4C KRT23 SIAE CLDN12 RETREG1 PDE2A ARHGAP45 DNAH14 CASTOR1 FABP5 TSPAN7 CEP78 VASH1 SLC22A3 KRT81 FMNL1 MRPL21 FMN1 PLCD4 CFAP20DC MGAT4A CCNC CPT1C NOMO1 ICA1 IMPDH2 PMEPA1 PALM SASS6 PAIP2 ADAM19 CKMT1A ABCA7 IMPA2 DNAAF9 ARMCX2 IRX5 GNAI1 MKRN2 MLF1 GGA2 NPAS2 S100A14 CNOT12 SH3BP5 SKAP2 TDRD7 KRT7 AARS2 RUNDC3A VMA22 ZW10 DNM1 FAXC CCDC9B KIAA1671 GGT6 VTCN1 NADK2 HIP1R PLEKHA1 USPL1 NDUFAF3 CERS1 CENPQ SLMAP ANKS6 SHROOM3 INSR ZNF503 NAA38 RNF2 LTBP2 CYB561D2 SLC25A38 MPP2 TMEM156 SH2D2A MFSD6 FNDC4 LRP3 GTF3C1 THUMPD2 IGFN1 RBM5 LIMD2 GAA SDF4 KLK6 PLTP LIMCH1 BBS5 UBA3 IL6R VMP1 SFMBT1 EVA1A PPP2R3C GPNMB ICOSLG NSG1 TNPO2 RASA4 GRK5 DACT1 HOXA11 ISCA1 ZNF445 PDE4A TMEFF1 EPHB2 PLEKHH2 SPRR1B CST6 LRRCC1 ITGB2 KRT6C SEZ6L2 RGCC TTYH3 MT1E EED XYLT1 NDE1 TRPM4 HES2 MAPKBP1 ZNF669 PTTG1IP ARSD IP6K2 SEMA7A CLCF1 EDA2R PFKFB3 ZNF367 SOCS3 SUCLG2 AUNIP MRPS25 HIF1A RCBTB2 DDR1 TERT CMC1 STEAP1B CRBN TGFBR2 ADGRL2 CARD16 GMPPB ACTG1 IL17RD ZBTB47 TRAK1 CLNS1A B4GALT4 ASPNAT RUNX2 PNMA8A FNDC10 ZNF559 COQ7 EPOR MMP17 GOLGA7B CTSH CNTN1 KRT80 APBB1 PIGT MUS81 PRNP DLK2 SELENOK COL4A2 EPAS1 MED18 ATP2C2 ACAA2 GATA2 MEIS2 SCARA3 C19orf38 RAB11FIP3 GPX3 MEGF6 ADAMTS1 TSPAN9 FZD5 NDUFV3 EPS8 KLHL4 FOXN1 TLE3 UBP1 B3GNT3 ATP6V1D PITX1 IGFBP2 CHCHD4 IL27RA ANKEF1 CBX8 CSRP1 TFCP2L1 PSEN2 CRACR2B EPGN TNS1 NMNAT1 POPDC3 PLIN3 RFLNB LRRC3 LIPA METTL6 STX3 CC2D1B LAMP1 CXCL14 PDHB HDAC2 EXOG DHX30 ZC4H2 SECISBP2 GPAT4 COL5A1 GNAI2 PPM1F RBSN IGFBP5 MXRA5 MST1R TENT5B MFSD2A SHQ1 MITF NDN DGCR2 DNAJC9 KRT9 TNFRSF21 ANKRD33B BCO2 ZNF266 GEM MCTP2 SPCS1 FHDC1 MTF2 KRT5 GRN DENR ABHD14B GDPD5 PPL AASS BTN2A2 CCL5 VWA1 KCTD3 NHLH2 F8 SERPINB7 HRH1 EYA2 OSBPL10 FCHO1 CACHD1 BOK NOL4L LRRC20 TMEM200A KANK1 BCL9L FANCD2 TWIST1 ARHGEF37 ARG2 TNFRSF1A NSMCE3 PTPN9 FHL2 DYNLL2 KLK11 AZI2 MPP7 FAIM RPSA TRAFD1 ALDH1B1 SLC25A13 CYBA RFX7 TMEM40 WDR33 ANXA3 TEX2 CMTM6 CCDC69 ENGASE FAAP100 MESD PER2 HOXD11 KRT16 TMTC4 RRN3 DUOX1 DAB2 ABITRAM NME6 RIPOR1 OLFM2 ITFG1 EMC3 ATP1B1 ZNF880 RPS6KA2 HNRNPUL2 VPS53 RYR1 CERS2 CELSR3 BUB3 TFPI2 PPP1R21 EPHX1 MAPK9 PPP6C MLH1 SLC31A2 BIRC3 IL18 EPHB6 CKMT1B AMT MED7 PKP1 PPP2R2C FAM43A FZD10 ZFP62 NEK11 LPAR6 GLO1 GLUL THAP12 RHOF LY6K ZNF300 PLCG1 FAM171A1 RYBP DUSP11 ARHGEF3 RNF115 SLC38A9 ZNF85 PPP3CB PRRG4 CAMK2N1 NATD1 EDEM1 TNS4 ALDH1A3 PTGS1 TUSC2 DAB2IP KCTD6 RBPMS TSHZ3 DNAAF2 SERPINB1 SERPINA1 GPD1L GOLM1 SCCPDH FSD1 BRD8 MYBL1 RPL15 TGM1 TNIP1 ITGA6 CELSR1 JUP NTN1 KCNN4 LTB TNNI3 CALHM2 PNLIPRP3 DUSP3 APOD RNF169 LAMA1 EFEMP1 PPP1R26 CCDC66 ABHD11 PFKFB4 SPARC MTURN B3GALT6 TRIM29 CYYR1 STEAP3 NUDT11 TRAF5 FAM53B HEXA PTPRA DNAJA4 CSF1R TBC1D10A ZNF704 IL32 HOXD10 SLC25A37 MREG AURKC SMG6 PEX10 OSBPL6 PITPNM3 AKR1C2 CAB39 ITPRIPL2 NCF2 KHDRBS1 CMKLR2 PKIA SIRPA SCAMP5 TCEAL4 ZMIZ2 GSR RPN2 GBP3 MRM3 EXTL3 SERPINE2 SBK1 FAM149B1 WDR5B STT3A C4orf46 CITED2 HSF2BP ENOSF1 AHCYL2 PRKAG2 ENDOV NEK4 EDEM2 ADGRB2 MB21D2 LRP11 EMC7 DNM3 ANKLE1 DEK VNN1 CEP162 CEP43 MSANTD3 HAPSTR1 SBSN KCTD1 XKR9 PARP3 FAM120AOS BIK IFFO2 CALML3 RAB3D NICN1 CERS3 SDC1 NES PTK6 LSM3 MCOLN3 TSPAN33 PRSS3 ACP6 TFG QPCT ME3 NAE1 FBXO2 ADAMTSL4 RIPK2 PLCD3 C5 IRX4 CD9 ZNF416 QPRT CAPN3 SEC22C TTC12 COBLL1 MRC2 LZTFL1 IGF2BP2 ARL16 C1orf115 PPM1D ZMYND8 CLIP2 ANKRD18A MATN3 TPM1 MELTF ATG2A POGZ RFK IKBKE NGLY1 PLEKHH1 SEMA3B ZBTB18 BIRC2 TP53I11 AGMAT FKBP9 NOMO2 TEX15 FUT8 STARD5 UNC45A RBM15B SLC35G2 NCKIPSD NMNAT2 PRPF3 AHNAK2 BCAR1 PPM1M NIPAL4 RMI1 ZNF256 FAAH2 CTHRC1 RAF1 CCDC3 COL7A1 CCDC51 DEPP1 OPN3 DOCK6 APEH APP CD74 CCDC71L ANKRD36 NPRL2 UBXN8 LMAN2L RBP1 SMC4 RSPO4 MANF MDGA1 IRAK2 RELL2 APOE GALC RNF121 UQCRC1 CHD1L ALDH3A2 RPAP1 MYH14 VEGFC PUDP FOXL2 KCNMA1 POMGNT2 TMEM92 GPRIN1 DNMT3A POC1A TMEM115 KLK5 MFAP5 ZBTB10 ZNF443 LEF1 CPA4 ZNF682 ECM2 NFE2L1 OTUB2 ARSI IP6K1 ZMYM1 GINS3 SDSL PLA2R1 SLC41A3 STMN3 WDR6 SPAG4 MATCAP2 ZNF488 JAGN1 BSCL2 UBE2E2 ACTR8 SLC12A5 RAB6B TAGLN GCLC ACP7 ARPC4 PPP2CB PIR ETV1 SLC35D2 SLC38A5 LRPAP1 NRG1 KREMEN1 DPP4 CEP250 KIAA0930 MDK CDA BPGM THOC7 SDR16C5 ACP1 IL23A GLG1 HIGD1A CTSS ERMAP NKTR FAM234A NFE2L3 IGSF3 RHCG APMAP TFAP2C CAMTA2 SORL1 PDCD4 HLA-DMA ZNF544 NUP62 RFC3 LAMA5 CCDC71 VHL PCDHGB5 CHPT1 GPX2 IRS1 OXSR1 UPK3B ABTB2 NDRG4 PXYLP1 A2ML1 CYP2S1 SLC25A16 MYD88 SLC8A2 CLTRN GATA3 PRXL2B PLXND1 LRIG1 TXNL4B GORAB ACVR1 GLT8D2 TRNT1 ANKRD65 GAL3ST4 ASCL2 BDH1 SNX10 ANXA6 ODF2L IRAK3 PPA1 MAP7D3 EIF1B PTK7 BCL11B FAM50A CRYAB CGREF1 ETV6 TRIM6 P4HTM SULF2 FUOM TCF7L1 MORC2 CDR2L WIPF1 YEATS4 GNE CRYBG2 KIF15 UBE2G2 SERPINB5 PRPF6 TLCD4 ZNF33B BBOX1 GALK2 LCN2 ADSS2 BHLHE40 LTBP3 BAP1 FLNC RHOA EHD2 WDR45 PCGF6 CTSV BGN NISCH CDC25A SEC13 ZNF138 CD70 CPSF1 KRT6B SAAL1 DTX3 DLX5 ARF4 NAA60 AKNA CLDN1 PEAR1 SS18L2 UBE2E1 HACD4 FUT3 RASSF1 TMEM126B PLEKHA6 RASIP1 ATP12A ELP6 STMP1 RAD9A SLC12A4 EOGT LCP1 RAC2 FST PPIL3 RAET1G MPZL2 ABCB9 ZDHHC3 RNASE7 RMND5B DLX3 KRT75 GALNT2 CBX2 TMEM69 ZNF560 SERPINB13 CARD11 PRKCD KLHL29 CD47 NFATC4 ZNF501 DALRD3 PARD6G
Column: NIHMS1688779-supplement-Supplementary_Table_S4.xlsx-EMP_Day0_vs_PrEC-symbol
Caption: involved in RNA metabolism, cell death, proliferation, transcription, motility/wounding, and morphogenesis (Supplementary Fig. S1, **Table S4**)

Genes (1437): NFE2L2 RXRA LMNB2 MST1R STARD7 TADA3 DLAT FOXL2 KIAA1671 CEP72 PKD1 CEP20 EPS8L2 ARHGAP33 PPA1 ATP1B1 NOP16 CARD11 RNFT1 ASF1B RRP12 FANCD2 ALG9 LRIG1 EPN2 BTD ANTXR2 HIF1A RBM5 ZNF395 PRIM2 ILF2 FLI1 TNNI3 AOC3 RAC2 SERPINB1 STEAP3 RFT1 CKLF THUMPD3 MED18 CSPG4 IGFN1 CNTLN SIRPA POLQ MAPKAP1 RFK IRX5 PXYLP1 PI4K2B C1S MITF NAA60 FUT8 MIMS1 DYSF EHD2 PMM2 TTYH3 FAM53B NOL4L MKRN2 RAD18 ARHGEF40 PCTP UBE2E1 RNASEH2C RASIP1 RNF212 BHLHE40 HOXC13 RPS6KA2 SLC8A2 SERPINB13 MPND MID1IP1 ANLN UBA3 ERICH1 CXCL17 B3GNT3 ARF4 SEMA3A GCLC UBXN8 RPUSD3 SERPINB7 MGAT4A GALNS RBM6 CFAP20 GOLM1 INPP5D ECM2 MELTF ARAP3 NCF2 RPS26 RAF1 COL12A1 FBH1 CHPT1 ADGRL1 TIMELESS HOXD9 NGLY1 SHROOM3 ZFP37 NDUFAF3 MAP7D2 IMP4 STIL MTG2 SEPHS2 CAVIN1 PRKACA PPP4R4 CLDN1 S100A4 VMA22 HMGXB3 DSCC1 TNK2 EPGN PLXND1 OCIAD2 MTHFD1 CACHD1 CLTCL1 RPL29 FAM149B1 MESD TMEM237 KCNS3 ELK1 ACO1 TNS1 NCKIPSD PLK4 CCDC69 LRRCC1 NT5DC1 SMO AJUBA KCNJ15 RCBTB2 ASPNAT EAF1 CELSR1 GLUL RMI1 CERS3 SMARCAL1 CTDSPL ELP3 WDTC1 MAN2B1 HADHB OGG1 GLO1 RIOK1 APEH KATNB1 TTC12 VWDE TRAF5 TRAK1 PPP1R3D OXSR1 S100A14 DDIAS SPC24 EED PCBP4 EVA1C ARPC4 KCTD12 MMD FAIM CCL5 ACAA2 UQCRHL ANO1 NIPAL4 ATAD2 STK36 DNAJC1 C2CD4C PES1 SH3KBP1 SNX9 IMPDH2 IKBKE SLF1 L3MBTL2 NRG1 POLA2 ARID1B ABTB2 RYBP FBXO5 PLEKHA1 SRPX2 EDEM2 EMC3 VMP1 NEIL2 TRAPPC9 AP3M2 AKR1C2 ANKRD33B KIAA1143 TEX10 PALM ECI1 PPP1R26 SYPL1 TYK2 PPP1R3C ARSI SLC7A8 PPP2R2C RFC2 SNAPC5 IL17RD RNF185 SDC1 CENPB CARD16 UBE2T HMGA2 CENPI KLF13 RETREG1 CRYBG2 CLXN GOLGA3 SOX9 POLR2J3 PTPN9 TCOF1 BNIPL ALDH3A1 FST DUSP22 GNE STMN3 ZSCAN30 ORC1 NFIX SASS6 RNH1 DNA2 ZNF443 TSPAN7 CDC6 PPIL3 FBN2 NCK2 IFRD2 EYA2 EFEMP1 BIRC3 SPEG PAPLN ACTA2 CERS1 SMPDL3B RFX5 ZNF83 TCAIM IPO9 NPAS2 TCEAL4 FBLN2 TMEM126B MCM4 IP6K1 SMIM3 PNLIPRP3 CALHM2 RHOA LRRC3 FAXC SNN PROSER2 RPL32 GAA ZNF367 PEAR1 TBC1D4 TATDN2 SRGAP1 PANK1 ADAM8 ITPA RPL27 TCF19 ECM1 TLE3 RAB17 KCNMA1 MAPK8IP3 MORC2 PNKP NUCB2 PTGS1 ESS2 CTNNB1 HNRNPUL1 NONO PLCG1 HEMK1 KLRG2 ZC3H12C MRC2 PLD3 TRABD2A RIMS3 NMNAT2 KRT7 RAB5A IL27RA PGS1 FUCA1 RFC3 PSMD6 TMBIM1 COG7 DYNC1LI1 IFIT5 CRBN VWA1 MAPK9 PITX1 PIR PSMC3IP CDK20 LZTR1 MEIS2 RNF145 CDC45 ARHGEF4 FANCA PODXL ABCC1 CMTM7 STEAP2 UCHL1 PPARGC1B CDA CCDC90B SDHAF4 GJA3 LY6K RBPMS ZW10 HACL1 AKR1C3 ANKEF1 SLC35F6 LRRC41 SNX10 IRAK2 OLFM2 DUOX1 USP11 NOMO2 NOMO1 CKMT1A BSCL2 GORASP1 TMEM186 TM7SF3 METTL6 SLFN11 RND3 ZNF197 VNN1 KLHL4 HTRA1 CYP4V2 EEF1AKMT2 CHI3L1 NEFL NTNG1 PADI2 GMPPB BCL11B FUT3 RGCC MAFB FAM171A1 MDM2 EZH2 HOXA1 CMAS ADAMTSL4 MCM7 CTSB NSMCE3 IGFBP5 SLC26A6 NKPD1 TPM1 WDR62 SCLT1 DNAJA4 MLH1 SS18L2 ZMAT3 GINS3 PKIG COPS3 MAPKAPK3 DEK ACTR8 CPSF1 SMC3 LRRC20 ALG8 GPC1 FEN1 PLEKHA6 UROS STMP1 BAP1 SPATA2 AXIN1 LGALS9C TFPI2 CEP164 RHOF DUOXA1 UGT8 ENDOV ZNF165 CPAP PALMD AKTIP EIF3CL SDR16C5 KIAA0930 GLB1 PDCD6IP FKBP15 GTF2H4 PDCL3 CCDC3 ADAP1 VPS37A KRT9 SLC38A9 MCOLN3 DTL CCNE2 ELFN2 KCNN4 LBH FMNL1 ADGRA3 HSPB1 PLAT KCNAB2 BCORL1 ISCA1 FJX1 AGMAT LTBP3 VPS35L PKP4 TWF2 SLC22A3 TRIML2 SEC22C ANKRD65 TOB2 TOP3B PPM1D SYNJ2 SUMO3 DNM1 SERPINE2 GLT8D1 SHROOM4 WDHD1 CHPF CLDN12 ILF3 PLEKHM1 TRIM29 PDLIM2 NDRG2 GNG4 RTTN APOE BPNT1 RRM1 DDX17 ATP12A HYAL2 CDR2L MADD LAYN SLC25A40 CYP2S1 BST2 LMAN2L SYT1 TAF7 TPD52L1 TNRC6C SGSM2 FAM81A RTL10 STARD5 EEF2K SFXN1 GINS4 RBP1 SH2D2A CTSS DUSP14 TGFBR2 DPYSL3 ITFG1 CIP2A PSMF1 DLK2 CD46 NEDD4L PEG3 HAPSTR1 GEM RBM10 SDSL EVPLL BLM PTTG1IP CDC25A SORBS3 DUSP7 ZNF202 CLDN11 TSPAN33 TRMT6 SEMA4F DKK3 CAPN3 SKA3 CCDC66 EARS2 CITED2 LZTFL1 ELP6 PYGL CCDC82 UBE2E2 MMP10 OTULINL HSDL2 OPN3 SH3BP5 AKNA B4GALT4 ALAS1 CCDC77 CCDC71 HOXD10 CPZ POMGNT2 CD74 IL23A PLEKHH2 ZNF560 CD47 PDE2A RPP14 KRT6A ETV5 CENPQ GATA3 UNC13D CPM BPGM TMEM135 BCO2 PAK1 MAMDC2 IQCH IRAK3 ITGB2 CEP295 SIPA1 OGFRL1 IFITM2 RBCK1 NCBP1 THOC7 YEATS4 AMOTL2 TUSC2 JAGN1 CCT4 PITPNM3 ZC4H2 WDR48 SF3B6 TAGLN2 PRKCA DYNLL2 NETO2 GOLGA8B GMDS CDC5L INSR IGFBP3 IMPA2 FDX1 NHLH2 CENPN CERS2 NTN1 APBB1 NFASC PRAC1 TRAF1 FSD1 ENGASE GPX2 MSH2 PAIP2 TULP4 MYH14 PFKFB3 NCAPD2 SYNGR3 CNKSR3 CCDC71L CCNG2 C5 INPP5F QPCT MMP1 TRMU ARL8B KIF24 HOXD11 FAR2 SCAMP5 ADGRL2 ARHGEF3 ENC1 ANKLE1 RRN3 SPAG4 DUOX2 NES RHCG KHDRBS1 FZD5 DPH3 P4HTM NPTN TMTC4 DNER ZNF525 DDRGK1 POLD3 UBE2Q2 PXMP2 ETS2 ATG4B HEXIM1 INTU UHRF1 GRAMD2A UXS1 BBOX1 DCLRE1B SLC47A2 WNT5A TCF20 CCN2 LRP3 DIRAS1 PARP3 NCAPG2 KRT8 GPR15LG MDGA1 BTBD10 EOGT TOM1L2 PPL SLC71A2 TRIT1 FAHD1 WNT10A BAIAP2 CFAP20DC ITPKB RMND5B ACP7 GALC ARL16 ATP6V1D RBM17 PPP1CC MXRA5 HSPA12A BUB3 EIF2S3 TSPAN15 CDCA4 QPRT TLR2 TNFRSF21 TMEM115 RRM2 DAB2IP LIMK2 HMGA1 GNAS CEP250 RPSA CCNC PDGFA LSM3 ARG2 CMTM6 EMP3 CYBA PLCD1 RUNDC3A MAP3K7CL GGA2 SSPN SS18L1 TENT5B GSAP MKX CDIN1 CCDC15 KLK5 CCDC146 PDE4A ARIH2 CPA4 HSPB8 OTUB2 PRPS1 KRT5 ACVR2B MFSD6 SLC16A4 TMEM144 RNF167 NUDT11 NDRG1 ADGRB2 NUPR1 SLC38A5 THOC3 CAPN7 RRAGB TNFRSF8 RNF20 CGREF1 LAMC2 TOP2B GPRIN1 TMSB4X SCCPDH SYS1 PACSIN2 APMAP TUBA1C SUGCT SF3B3 SFRP1 IL6R TMEM92 ANKRD28 ZBTB10 XAF1 TNNT2 IER5 ANKRD18A STEAP1B SERPINA1 WIPF1 IL20RB EPS8 TRAF7 PC TOX2 CLIP2 DLL1 HPS3 PNMA8A QRICH1 PPP1R10 IL32 DNAJC12 BIRC2 MPHOSPH6 NKIRAS1 ACSS1 KANSL3 FOXL1 LEF1 CAB39 CNTN3 RDM1 LAMP1 TCF7L1 NFE2L3 UBR7 FAAH2 TWIST1 CSRP1 DNM3 MANF C4orf46 SNAPC1 GK UGT1A6 NKTR DNAAF9 AKR1C4 CLU NEK11 TASOR ZNF532 ETV4 VPS53 SCARA3 DLX5 MFSD2A BCL9L SELENOK PTPRR SBSN EDA2R ZNF704 GNAI2 CTSH COG4 CLSPN AP3S2 SLC2A1 COL22A1 DNMT1 E2F2 TPRG1 TCF4 KIAA1549 OXNAD1 FUZ ZMYND8 PKP1 RAD51AP1 TUBB3 CDC23 TUBA1A PPIP5K1 RPS3 KIF1C CYP4F11 HEXA PARVB CNOT10 GPT2 PFKL SULF2 PMEPA1 KANK1 UQCC1 PHKA2 SRPK1 ACVR1 SLC44A5 PRDX5 CADM4 MCM2 EXOC6 ATP6V1C2 DHFR MTSS2 OSBPL1A DSG3 FANCL ELOVL4 STAU1 C1R GHDC PTPN3 RNASEH2B SORL1 LSM14B ATP2C2 CTSD PPP1R21 GSDMA ADAM19 SEZ6L2 MANEAL PRSS23 KIF11 BCAM MRTFA KCTD6 GBP3 SLC25A13 SSRP1 HACD4 CFH GRB10 EPS8L1 EPHB4 APOBEC3D FNDC4 NRIP3 MSH3 TPST2 ARHGAP45 FH AP2B1 GRIN2A NHERF1 GLYCTK KRT23 TMEFF1 TMEM156 DPP4 AKAP12 LAD1 FABP5 TMPO CHSY1 FGFR3 AP1M2 ZNF589 AKR1C1 STXBP3 TRPM4 VTCN1 PRPS2 C1QTNF1 SLMAP KNTC1 SMG6 MELK CCNJL NDRG4 SUCLG2 NFIB DOCK6 RPL15 TACC2 SERPINB5 INAVA C8orf58 IWS1 GOLGA7B NAE1 PSMD2 RMDN3 LYPLA1 TP53I11 GLT8D2 PPP2R1B CASTOR1 KRT6C PGPEP1 NFATC4 RFX7 PTK6 FAM20C CEP78 INTS1 ST3GAL5 KLF5 ALDH4A1 TYRO3 KCTD3 TJP2 CELSR3 IFNK CCDC122 KIF21B GRAMD2B NET1 SLC39A6 CYP1B1 CAMK2N1 NUP107 RFTN1 FANCG KRT17 TNIP1 GAL CCNE1 CHAF1A TMPRSS4 FAM220A ATG10 E2F8 BRK1 IGFBP2 ANXA6 MPP2 PPM1F FAM234A ZDHHC3 PAQR7 DACT1 ZNF619 CCDC80 NOMO3 SLC39A4 OXSM PARD6G TLCD4 LAMA5 ZNG1B CNTNAP2 TMEM97 PCID2 MT1E GSTA4 HRH1 MTMR14 CYTH3 SYTL2 CTHRC1 TEX2 DEPP1 KCNMB4 CXCL14 NUP54 FLNC MTUS1 REEP6 ALDH3A2 GATA2 EDNRA CMKLR2 CYYR1 ABHD11 ARHGEF37 GSR GRK5 FAM43A PCNA PLA2R1 EMC7 RAD51 NSD2 PARP1 PLPP5 C1orf115 ZNF92 ICA1 KYAT3 ZNF717 EXO1 GLCE BIN3 KCTD1 PCDHGA12 TONSL SLC7A11 OFD1 TMEM200A SH3BGRL2 SV2A ATG2A IRS1 BOK EVC2 KIF15 DHX32 MROH6 APOBEC3B VHL PSIP1 UQCRC1 MED4 SYBU SLC16A5 MYCL ERCC6L GOLT1A TGM1 KIFAP3 ARL5A EPOR MFAP5 KRT6B SGO1 MRPS25 INTS4 TFCP2L1 POC1A ADRB2 PRSS3 CCN1 TOR4A MAPKBP1 TXNDC16 ZNF503 YWHAQ TMA7 TMEM50B BRD8 F2RL1 NEFH C1orf21 ARHGAP27 DNMT3A LIMCH1 OXTR UPK3B ITPRIPL2 SPCS1 IGFBP4 IFFO2 PLCB4 CLNS1A RFC5 PIGT ARSD SLC46A1 ECT2 TOR1B HOXB9 ZNF445 TIPE3 HOXA11 GCH1 ARL6IP5 CRIP2 NAV3 DONSON FAM107B FOLR3 FZD4 XDH NCEH1 ICMT TMEM184B IFNAR2 C19orf38 JPH2 EPB41L4A FGF2 RPS24 SLC39A8 P2RX4 ADSS2 OSBPL10 FOCAD PMS2 SLC12A4 DHX34 SMARCC2 CPT1C NSG1 GIPC2 BBS5 CIDEB RFLNB GPNMB CKMT1B ETV1 PDHB CADM1 GNPTG EPHX1 CTIF MAPT AURKC TPR SEMA3B NEMP2 CDT1 NDN CDCP1 WDR6 NSUN6 PDXK TRANK1 CENPP RADX CLUH POLD1 HIGD1A VPS51 RASA4 SULT1E1 NDC1 NT5E DNAJC4 LAMA1 MATN2 CNDP2 SLC7A5 FMN1 TEX15 ARL4A TJAP1 SMOC1 ZSWIM4 RHOBTB2 DCP1A ANKRD22 ZNF263 BARX2 CEBPD LRPAP1 KCTD18 CHRNB1 TUBB CENPH TRIP13 DNAJC9 SLC31A2 ZNF629 USP19 PCDHGB5 MT2A SATB1 MOCS3 CAMTA2 CACUL1 MLF1 LACC1 AGTPBP1 C1orf116 NTM PLCD3 B4GALNT2 PLEKHB2 CD70 RPL14 HES2 DNAH14 MCTP2 TNS4 EFNB3 ESPL1 A2ML1 TUBG1 SLC3A2 EPHA1 SLC6A6 COL7A1 LRRC8C PABPC1L EPHB6 SBK1 KRT16 TDRP DCK MYB BDH1 TTK TMEM65 ARMCX2 ZGRF1 PHLPP1 NME6 SFMBT1 SCOC YTHDF1 ATG4A NGEF IL18 GOLGA8A SHQ1 CAV1 PRKCD CMPK1 CTSL CD83 MAN1A1 AIDA CDCA5 SLITRK6 HAS3 PPM1M SMC4 VSIR AASS SRD5A1 LMCD1 AARS2 SLC12A5 TERT SLC66A2 FKBP9 DGCR8 NRDE2 ACYP1 CYB561D2 PGM2L1 NR2F2 CENPK DISP2 CDHR1 IRX4 RAD54L FAM111B HHAT EPHB2 EDEM1 LRP11 ASCL2 PDCD4 DENND6A TSPAN10 DERL3 ATG7 ZNF440 CSF1R PKIA TCF7 FAS RAET1G TFAP2C SPRR1B USP4 PPP2R3C MSH6 CRYAB TRAIP SYT12 LDB1 PLOD1 ARHGEF25 HSD17B2 CHST15 RNF123 PPIC HLA-DMA DCBLD2 APOBEC3C PRRG4 PCLAF RWDD2B E2F7 COL5A1 SREBF1 PRPF6 BTN2A2 FOXN1 CDK2 PTPRU MRM3 DHX30 ERAP2 TDRKH CMC1 LAMP3 JUP NICN1 FBXO2 NINL GPD1L ERGIC3 C21orf58 DCP1B EPN3 GTPBP4 BRIP1 NDUFB10 CASP4 ZNF880 EDN2 LTB AHNAK2 COBLL1 INO80D HPF1 RPSA2 DAB2 ARTN MYBL1 RAB11FIP3 GNAI3 BIK DGCR2 PAK6 SLC36A4 GDPD5 ORC3 BRCA1 MND1 ZNF256 SNX33 SECISBP2 ZNF85 BGN CALML3 SPDL1 EIF3C PRIM1 VEGFA DLX3 KRT75 SH2B3 LPAR6 KRT14 TMEM106C ESD CCDC137 CD44 ZDHHC7 TPRKB ORC4 HNRNPA1L2 KBTBD11 IGFBP6 ARMC5 ZNF22 GDF11 CENPU RYR1 FANCC XKR9 FUOM ABHD14B DDX27
Column: NIHMS1688779-supplement-Supplementary_Table_S4.xlsx-EMP_Day8_vs_PrEC-symbol
Caption: involved in RNA metabolism, cell death, proliferation, transcription, motility/wounding, and morphogenesis (Supplementary Fig. S1, **Table S4**)

Paper: PMC10760404 (part 1 of 3)
